Paper: PMC12802411
Source: Rummagene, which extracts columns of genes from supplementary tables. Genes are given as human symbols even where the study used another organism, and not in the table's order.

Column: FSN3-14-e71338.nxml-TABLE_2-Gene_symbol
Genes (89): OLR1, IRAK2, CBX4, TSPAN4, IFNGR1, RAD51AP1, CCPG1, SLC16A6, DNASE2, NKAP, TCF12, ACSL4, SPDL1, MAP1LC3A, GABARAPL2, EPHA2, CDCA8, CCNB1, NIBAN1, WWP2, TNNC1, TAX1BP1, ACSF2, GPX4, SH3KBP1, RNF149, SLBP, USP1, SERINC3, CARS1, ITM2A, TGOLN2, RRM2, NDFIP2, GMNN, MOCOS, USP22, RRN3, PDCD4, INCENP, MORF4L1, PLAAT3, CENPF, NBR1, ATP13A3, IFIT2, CDC20, UBE2C, NCOA4, LGALS3BP, TSPAN3, BACE2, AURKA, CDKN1B, ACSS2, PRR11, HELLS, OASL, LAMB3, BMPR1A, CEBPB, UBE2S, TMEM185B, RBM3, HOXB7, SLC38A5, MAP1B, NAMPT, ALDH2, PLK1, HSPG2, KPNA2, SMOC1, GINM1, SNX17, APOB, CDK1, GPNMB, ADARB2, DDX11, IGFBP7, KDM5C, CTH, MORF4L2, SEMA3B, PCLAF, SLC43A3, GPRC5A, PLIN4
